Paper: PMC9364862 (part 2 of 4)
Gene lists read by software from the paper's tables and supplementary files (Rummagene). Names were converted to human gene symbols, whatever the organism studied; row order is not kept.

Column: 41586_2022_5060_MOESM30_ESM.xlsx-Fig_6g-tf; 41586_2022_5060_MOESM19_ESM.xlsx-Sheet1-tf
Genes (44): SREBF1, NFATC4, ATF4, ESR1, THAP11, HSF2, XBP1, TBX20, FLI1, OVOL2, NFIL3, MNT, NFIA, GLI2, CENPB, STAT3, ZNF263, ZNF449, SP2, TEAD1, ZNF354C, RELA, TEAD4, NR3C2, PRRX2, MEF2C, BACH1, SP3, KLF4, CTCF, ELF2, ETV6, NFYA, RUNX2, KLF2, FOXP2, TBX18, SOX4, RELB, TEAD3, TP63, GLIS1, NR1D2, TCF7L1

Column: 41586_2022_5060_MOESM30_ESM.xlsx-Fig_6g-gene; 41586_2022_5060_MOESM19_ESM.xlsx-Sheet1-gene
Genes (1322): CKAP5, IL16, DZIP1L, MAP3K4, CTNNA1, LUM, SSH1, CCL2, PARD3B, IGFBP4, HMCN1, ANOS1, PCOLCE2, FOXO1, RREB1, ARHGEF1, ATP13A3, PGGHG, SHISA6, MKLN1, MBD3, HDAC4, COL4A2, COL16A1, CD58, CLK1, NNMT, PLXNA2, MICU1, FAM193B, TRIP10, SPATA6, MGST1, MYL12A, PTRH2, TNS3, IFT88, MBNL3, DHFR2, PEBP1, DYNC1I1, ENAH, GPR173, ITGAV, SAMHD1, XPO1, DNAAF9, RHBDD3, LOC102724594, ITPR3, STAG2, COBLL1, CCNY, GEM, NCOA3, FAM20C, RBM25, KIAA1671, CLDN14, PLEKHH2, HERC4, ARHGAP28, DFFA, PTPRA, NFE2L1, ALOX12, RFTN2, PSMA1, ARMC9, AAMDC, NR4A2, WASHC3, ANXA6, TEX26, STX5, ZNF586, POPDC2, TENM1, ANAPC5, HERC1, IGFBP6, MICAL2, NKIRAS2, PLCB4, TFRC, GPSM2, NUBPL, ADCY1, QTMAN, MPRIP, SYNJ1, ADGRL3, CAB39L, MINK1, MAP3K14, CAST, KIF13B, N4BP2L1, PSMB7, RNF216, FHOD3, NOX4, LENG8, BAZ1B, PRSS48, ANKAR, AMELX, RAB12, GUCY1A1, KLF6, CLSTN3, POR, PHLDB2, IRAK3, TBXAS1, CYTH1, ARHGAP18, CDH19, PLD1, MCL1, CSNK1D, ERGIC1, HIBADH, TVP23C, APOLD1, EBF3, CEMIP, PEAK1, GLUL, CCNL2, LTBP4, NCALD, VKORC1L1, RCOR1, GLI3, DEPTOR, PLOD1, MYO15B, CCDC47, PRDX1, COL8A1, NRP1, PCNX4, VGLL3, ASAP2, ZNF654, DDAH1, PKNOX2, FLNB, RIOK3, HS6ST1, NINJ2, CATSPERB, MEOX2, PDGFRB, BMPER, TEX2, ACKR3, SPECC1, ALDH1L2, CFAP92, TGFB1, STK35, ELF2, SERPINE1, MCM3AP, BRD1, C3, FLNC, ODF2, CLIP2, KIAA0232, MAN1A1, CUL9, RAPGEF1, RAI14, LAMB1, GNPNAT1, CREB3L2, TSPAN9, LARS1, ABR, FAM50A, SREBF2, TMEM87B, CTDSPL, ITPR2, MTUS1, ARHGAP26, TENM4, SAT1, SND1, RBM20, BACH2, GALNT1, PRICKLE1, SEC31B, RYR3, NBN, SVIL, PTGIR, COL15A1, SWI5, FYN, NCOA1, UGGT2, SMOC2, KPNB1, AFAP1, GANC, PARN, POSTN, LUC7L3, PTPDC1, LPAR1, NECTIN2, GRIPAP1, PTPRJ, SEC23A, STAB1, PSMC2, TSPYL4, CFD, CYP1B1, TRMT9B, ZBTB7C, IFT46, ITGA5, TNNI3, SLC25A3, CASP8AP2, R3HDM2, MROH1, PABPC4, LAMA4, MDN1, ASAP3, SLC2A13, ENOX2, MTERF4, SLC38A2, XRN1, LMX1A, NAV2, RASA1, APBB1IP, ABCA10, TWIST2, ERCC1, DENND2B, AMOTL1, HEG1, COX6C, IPO9, C11orf52, TYMP, KDM5C, EBF1, MGAT5, RNF111, FGD5, MTAP, ESYT2, EIF2B4, ARGLU1, MGP, HRH1, FN1, ZMYM4, DDIT4, ANGPT1, COL5A3, UGP2, MBP, AFF3, RRBP1, CRK, PPP1CC, SDC2, MCC, MEOX1, SLC36A4, TEAD3, ABCA1, AZIN2, SLC20A1, ZC3H7B, NUTM2A, KLHDC10, UVRAG, S100A10, DAB2IP, CFLAR, PLCB1, GATA4, UGDH, TXNIP, DAAM2, ZC3H8, SETX, DNAJC5, NHSL2, DPH6, DOCK10, LDB2, TNRC18, ITGBL1, KSR1, FKBP10, RAPGEF5, RAI1, MTX1, HNRNPDL, AP4S1, MXRA5, CAMK1D, STK10, LPCAT2, RBM39, RSU1, NHSL1, ABI3BP, NHLRC3, CEP152, ARHGAP31, NEGR1, SRPX2, CIRBP, COL6A2, MCEE, DPYSL2, KIF13A, SMAD3, YWHAZ, STX2, OSBPL9, ACTB, SPTBN1, HIPK3, ALS2, GALNT15, SORCS2, SHROOM4, FBXL2, MAP3K12, PPP4R1, RNF24, ATP2B4, CERCAM, CAMSAP2, APOL3, MYH13, GAS7, DNAAF8, PLEKHA5, USP15, COG4, VTI1A, GALNT2, SIPA1L2, CDHR3, SPON2, SEC14L1, KANK1, NID1, MYO18B, PPP6R2, WNT5B, INPPL1, UBE2R2, RNF145, PLOD2, GARIN5A, ZNRF1, E2F3, XAF1, GATAD2B, PFKL, ADAM9, USP54, CREB5, ACACB, SYNPO2, FRMD3, COL28A1, CIBAR1, MCUB, ELL2, ZNF676, DUSP16, KANK2, TSHZ3, CYP7B1, COG7, GYS1, KLHL24, CNN3, KNTC1, SEMA3C, PPP1CB, UNC5B, ZNF365, NEK6, MFAP5, CILP, EMP1, KDM3A, PTPRG, NLGN4X, CDR2, TPR, LCLAT1, UBTD1, ZNF462, PLXDC2, LDLR, BAZ2A, UACA, HMGA2, SCMH1, HEYL, SPATS2L, STK32B, MYH9, S100PBP, TNFAIP6, ACSBG2, NOP56, LRRFIP1, PPA2, ATP1A1, AKAP12, ZNF302, SLC1A1, RUFY1, CCDC88A, SUGP2, PHYKPL, CERS5, FLOT1, RNF149, DR1, VIT, EPB41L2, FBN1, PDLIM3, COPS5, SDK1, SRGAP1, CDH11, THBS4, DIAPH1, MTDH, HSPG2, PER1, NCSTN, PDE5A, TGFBI, PAMR1, SULF1, CHST11, AGPS, AKT3, PLEKHA6, BTG2, BICD1, UTS2B, SH3BGRL3, ARFGAP1, FAM20A, ARHGAP42, HEATR5A, MMP16, IBTK, CAMTA1, EPHA3, IGF1, IHO1, MEDAG, SETBP1, PER3, IMMP1L, CENPC, RNF185, AGMO, EFHD1, NSD3, UST, NXN, ALDH1A3, TPM2, SOX12, JAK1, ECM2, TBX20, REV1, GARIN6, MYO1D, TRAPPC3, BNIP3L, XPOT, FNBP4, NDRG1, CENATAC, XRN2, CXCL12, CCDC80, RASA3, MYH10, HOMER1, UBE2O, CDK8, KANSL1L, PTPRS, CTIF, RFFL, TMX3, SLCO2B1, SLIT3, TSHR, CSRNP3, NINL, CCND3, CD55, NGF, SPOCK1, TRERF1, FMN1, LTBP2, COL12A1, EGLN3, ELP4, CDK19, PLEKHG2, CTSB, GTF2IRD1, ANTXR2, OGA, PLAC9, CEP95, LMO7, MKNK1, RFWD3, ELOVL6, LMCD1, CRTC1, GRK5, ABHD2, COX5B, LOXL2, ADAMTSL4, SEC63, CALCRL, AGFG1, AHCYL1, EXT1, GNG2, STAU2, KIF26B, S1PR2, PDE7B, ACSL1, SPCS3, MFSD1, TIMP3, SF3B1, MID1, FAR2, MAP2, KCNS2, WDR43, ZMAT3, PDE4B, RNF13, PLA2R1, SGO1, USP49, POU5F2, SCARA5, RECK, ZNF532, UGCG, NAA38, SLC16A7, SIPA1L1, UBASH3B, TXNDC9, C1orf21, ORC4, ADCK2, ANKRD1, SMCHD1, CLCC1, CTDSP2, MED26, NFKBIZ, GATAD2A, FLNA, HSP90B1, PXDN, XYLT1, NACC2, TRABD2A, ZNF721, SPSB1, LIMCH1, SERINC5, BAG5, ANO6, TACC1, VASH2, C5AR1, PBX1, SMIM3, DPT, MACF1, HAUS7, RGMA, NR4A1, CDK6, PDLIM7, STARD9, NUCB1, SHC1, CPQ, ADH1B, TMLHE, ARMH3, UBE2L3, DLGAP4, SLC19A2, GNAO1, CNTROB, EIF4G1, RNF180, NUCLEOLIN, AKAP9, TGM2, TPM1, DRC8, SRPK2, DAPK2, TAB2, RGS3, MPDZ, SUPT3H, ECE1, UNC5C, ADGRG2, PLXNA4, TMEM63A, PALM, MTRFR, KAZN, DCBLD2, SNRNP70, TRIOBP, TRABD2B, PLCG2, PTPRE, DLG2, LUC7L, CLMP, TNIK, FSTL1, CMKLR1, VIPR2, ACTG1, MYO10, AP3D1, NCOR2, GTF2I, ZNF208, NSUN2, CPEB4, ERRFI1, MBNL1, GPCPD1, CPT1A, EEF2K, ASPN, TRMT5, DGKI, PI16, TNFRSF12A, NFATC1, NRXN3, SNX4, PYGB, PID1, NSD1, PGAP2, TAF12, UBAP2, CHCT1, USP45, ABL1, TOP6BL, PDGFC, SESTD1, SRSF7, CARHSP1, C7, THBS2, TPM4, GMPPA, STXBP6, DCAF1, COL1A1, P4HB, SLC39A14, SUMF2, COL1A2, OBSCN, PDZRN4, SNCAIP, GLS, CDC42BPB, NR2F1, SSX2IP, MYO9B, SETDB2, PPARD, NOTCH3, GSPT1, ATP9A, MFSD11, PTGIS, YWHAG, ATP8A1, CHD6, PKP2, CAPN2, ACTN1, ADAMTS5, PLIN3, THAP9, YEATS2, CBLB, NAB1, COL6A3, OLA1, TMBIM6, PPARA, AUH, RCSD1, SYNPO, TGFB2, ALDH3A2, DBN1, SGIP1, FGD4, ADAMTSL2, AKR1C3, PNN, YY1AP1, LRRC8D, HIP1, MICALL2, DUSP1, SLC35D4, ADAM33, ITGA1, CDC14A, CYSTM1, PML, LGALS1, CA5B, AHR, CDK14, EHBP1L1, ADAMTS12, SORCS1, DISC1, ATF7IP2, CGNL1, TRAF3, SMIM19, ADAMTSL1, IP6K1, TPT1, FOS, IARS1, MAD1L1, ZBTB8A, SNX8, CDK5RAP3, CHD2, SPTLC1, HLA-B, YARS1, COL14A1, PALMD, RABGEF1, TTC33, NFATC2, MIA2, KREMEN1, PKM, ABLIM1, GFPT2, HMBOX1, FAT4, ARMCX4, ADAMTS2, TCF25, EPS8, GALNT10, DACT2, PDGFRA, PALM2AKAP2, PTPN13, SPP1, UNK, CORO2B, EVC2, CCAR1, ARHGAP22, DCAF5, DGKH, COL24A1, PHF20L1, KIF21A, CYP4B1, RELCH, GXYLT2, LHFPL6, RFTN1, HBP1, PLA2G2A, MYOM2, EMILIN1, FBLN5, TJP2, MYOF, GSTP1, NDRG2, RAB11B, APBB2, MRC2, TRIM2, ITSN2, IL1R1, LDLRAD3, EFCAB5, PRRC2C, EIF4A2, HK1, KCNT2, MAP3K8, ANKRD13D, ZNF618, SMURF2, VEGFD, CMIP, PAX6, ANKH, PGAP1, SLC25A37, PARL, ZMIZ1, TSPAN10, CRAT, ITGA9, DEK, C1R, NCOA2, CDK5RAP2, PRKG1, TGFBR3, DPY19L4, CSNK1G2, GSE1, ZDHHC14, EPS8L2, STK17B, OGDH, PPP4R2, PXK, REX1BD, SYN3, USO1, HTR4, FAP, SH3RF1, ITGB1, OTUD7B, TXNRD1, SETD7, CHKA, TP53BP1, SEC24D, ILK, GAPDH, C19orf47, ATP10A, RAB30, CTSD, CCNH, MEP1B, C17orf58, SUPT5H, AKR1A1, MTR, AXL, AUTS2, PRSS23, ALPK2, STARD13, ANKRD11, DLG4, CBR4, SLC2A3, EPB41L3, IGF1R, TMTC2, PLEKHG1, NSD2, TASP1, AEBP1, GPC6, IGSF9B, FGFR1, PRIM2, MAP4K5, FKBP15, CALD1, USP47, FBXO32, PCGF5, RBM6, PFKFB3, SMARCC1, DPYSL3, HERC2, ANTXR1, BDP1, GLIPR2, PALLD, ITM2B, AP2A2, EIF3A, ARHGAP12, SLC60A2, LDB3, TUBB6, ADAMTSL3, SUGCT, FBLIM1, ZNF521, FCGRT, PANK2, HS2ST1, KLF12, APBA1, RETREG1, ZNF589, EML4, ULK2, RIPOR3, SLC25A51, SGCG, MYOM1, CIZ1, KALRN, SMARCA4, STAT2, PLXND1, APPBP2, LRMDA, IL6R, RAB14, PDE4A, COL4A3, CLIP4, FAM163A, ITGA11, LAMA2, FBLN1, SCAPER, MERTK, NASP, CCDC57, PDZD2, TNXB, PAWR, CUEDC1, MCFD2, ABCA9, PCNT, TNRC6C, COL3A1, NOP58, ANKUB1, ACTN4, RCN3, IL33, POLG2, ATP2C1, CELF2, RBM47, DNM2, NEDD9, CD34, EIF3B, ARHGAP17, MYH6, KLF2, SLC7A2, MYO1C, NPL, SMIM14, COL5A2, CCDC141, MIB1, TNFAIP2, DISP1, TMCO1, NT5DC3, COQ8A, COL4A4, ANGPTL8, TNC, ZMYND8, KLRD1, MINDY2, PDE1A, SERPINE2, MAML3, TSACC, HNRNPC, TENT5A, CRADD, SETD4, THUMPD1, DGKB, ESR1, REPS1, FRMD4B, FLRT2, VWF, VPS16, SKI, AK9, SYNE3, COL18A1, HGF, CARMIL1, OTUD7A, TTC28, WASF2, ZNRF3, LYST, SULF2, SRGAP3, DYRK1A, CDH13, FBXO28, MMP23B, ZNF708, CAMK2D, CEP295NL, RGS2, ANXA7, TMEM144, NR2F2, ERAL1, CNOT11, PRR16, GTF2F2, HMGB1, LITAF, TC2N, ZBTB16, SPECC1L, NTN4, NAMPT, PCSK7, ECHDC2, TET3, CANX, ITIH5, PI15, RPGRIP1L, MLLT3, MPP3, MTCL2, HIF3A, AQP9, MED27, FBXL7, HNRNPH1, TULP3, PAPPA, ANAPC16, LEPR, RNF152, SNED1, LTBP1, COL4A1, FAM171A1, ZFPM2, CACHD1, PMP22, DENND4A, A2M, EDIL3, UMODL1, AOX1, JAG1, EDNRB, MFGE8, AFF4, VCL, PCDH7, EIF3E, CHSY1, PLPP3, HTRA3, PAPOLB, NTN1, ABCA6, CCBE1, DERA, CNKSR3, SZT2, GNA13, DCN, IFT43, VPS51, TMTC1, SLC7A6, VEGFA, SUSD6, PITPNA, LNPK, MAN2C1, RAB1A, NID2, COLEC12, MTHFD1L, GOLGA4, ARHGEF2, ACTR3, TNFRSF19, ATP6V0A1, CRISPLD2, ABCA8, PLAUR, PHLPP1, SRBD1, TANC1, GPM6B, BTBD3, SPG11, DOCK8, C1GALT1, NCAM1, EGFL7, DDR2, NEBL, DCLK1, LIPG, COL21A1, PDE3B, UAP1, RGS17, NAV1, SPON1, SLC38A10, PABPC1, KIAA1755, APCDD1, GUCY1A2, PCNX2, ST3GAL2, LEO1, MBD2, ROR2, PECAM1, CYP4X1, ADAM17, BCR, CLMN, CBS, LRRTM4, PDIA5, ADIPOR2, ADGRB3, IL4R, MZF1, FBXO42, RBMX, DYNC1H1, TIPARP, CHRDL2, RHOJ, SLC4A4, SHLD2, PTMA, GLYATL2, SLIT2, GPR107, COL27A1, TANC2, SASH1, STON2, MAP4K4, PSAP, PSMD14, ABL2, TULP4, ADAMTS14, GOLGA8B, GPRC5A, BLID, VCAN, DGKD, PIP4K2A, PLA2G5, CLPTM1L, LTAP1, GOLGA8A, NPAS2, ZNF277, TSHZ2, GCNT1, F3, ACTA1, SOBP, LRRC8C, KPNA1, HDLBP, C1S, PLCH1, ATP2A2, DHX34, ANO1, RAB28, CTSZ, LHFPL2, FBLN2, PXT1, ARHGAP35, TYK2, CTSC, FAT1, CC2D2A, CEBPD, EHBP1, NFIA, DSCAML1, RBM5, CYTH3, C1QTNF7, RAB31, PLPP1, PRRX1, RNF115, DHX8, YPEL1, FILIP1, RBMS1, STIM1, NPRL3, ZDHHC17, VEGFC, COL5A1, TNNC1, MECOM, CRIM1, DDX24, SLC16A1, LIPH, EPAS1, CCDC97, ANGPTL5, VGLL4, KIRREL3, DDI1, IRS2, ADAM12, PRPF3, CDC14B, SLC12A6, CHD4, PARVB, ADAMTS3, PIK3R1, THBS1, FMNL2, ZBTB25, COL6A1, SH3GL1, OPHN1, CRMP1, EVL, TRIM8, USP53, PXDNL, SNTB1, GGT5, JARID2, DNAJC28, ITGB5, S100A6, DENND1A, PITPNC1, SFXN5, ITGA8, TSPAN5, ZC3H6, CUX1, DAAM1, PDXDC1, GOLGA3, S100A3, ADGRA2, SERINC1, ADGRD1, ATP10D, SLF2

Column: 41586_2022_5060_MOESM22_ESM.csv--gene
Genes (205): CASQ1, BEST1, CACNB1, ATP6V0A1, ATP6V1G2, KCNIP2, SGK1, ATP6AP1, ATP11B, SCN2B, NALCN, CACNB4, UNC79, ATP7A, CAMK2G, ATP1B3, CLCN5, ATP2A2, BSND, ATP4A, BEST4, MCOLN2, SCNN1A, ATP6V0A2, TRPV5, PLN, ANO5, ANO4, SLC9C2, TRPC1, CLCN2, NEDD4L, SRI, CLCN6, ATP13A1, ATP10B, TRPA1, ASIC2, KCNE1, BEST3, CLCNKA, CACNG4, ATP1B1, PDZD11, CAMK2A, SCN3B, FKBP1B, ATP2B1, TRPC5, CLCA4, ATP7B, ATP6V1G3, TRPV3, ATP10D, CASQ2, TRDN, CLCN3, ATP6V1C2, KCNE5, SGK2, STOM, ATP6V0A4, ATP1B2, ATP6V1G1, MCOLN1, WWP1, ATP6V0C, TTYH2, SCNN1B, CACNA2D1, SCNN1G, TPCN2, CACNB3, TRPC6, UBA52, SLN, WNK1, FXYD1, ATP2B2, SLC9B2, ASIC3, UBC, ATP2C2, ATP6V1F, ATP13A2, TRPM3, KCNB2, CLCN7, RPS27A, ANO10, ATP12A, CLIC2, TTYH3, MCOLN3, ANO8, TCIRG1, TRPV6, ATP6V1A, ANO7, ATP11C, ATP13A5, FXYD7, ATP8A2, TRPM5, ASIC4, STOML3, WNK4, SLC9C1, TRPC3, ATP2B4, SCNN1D, TRPM1, SGK3, CLCN4, ATP2C1, ATP8B1, ATP11A, ANO6, ATP6V1B2, ANO9, KCNE3, ATP8B2, ATP6V0D2, ATP6V1D, CLCNKB, RAF1, TRPM8, TRPM6, ATP8A1, CAMK2D, TRPV1, ATP8B4, ATP6V1C1, TTYH1, CALM1, ATP9A, ASIC1, ATP8B3, TRPM2, TRPV2, ATP6V0E1, TRPC4AP, ANO2, ATP2A1, WNK2, TSC22D3, RYR3, ANO3, ASIC5, CACNG8, FXYD3, DPP6, BEST2, FXYD4, UBB, ATP2B3, ATP9B, ANO1, FXYD2, ATP6V0D1, OSTM1, ASPH, ATP1A4, SCN4B, UNC80, DPP10, KCNE2, ATP6V1H, TRPC4, SCN1B, MLKL, CUTC, ATP1A2, CAMK2B, CACNB2, RYR2, KCNE4, TPCN1, ATP6V1B1, CLCA2, ATP13A4, CLCN1, ATP2A3, TRPV4, SLC17A3, ATP1A3, TRPM7, SLC9B1, TRPM4, ATP1A1, WNK3, RYR1, CACNG6, ATP10A, ATP6V0E2, ATP6V1E2, ATP4B, RIPK3, CLCA1, CACNG7, RIPK1, ATP6V0B, ATP6V1E1, FXYD6, TRPC7

Column: 41586_2022_5060_MOESM18_ESM.xlsx-Fib1-gene
Genes (188): ADGRB3, TNXB, TGFBR3, ZNF521, SMIM14, UGDH, NHSL1, PXDNL, GAS7, BMERB1, DNM1, CD55, NTN4, CAMK1D, SLC35D4, ADAMTS6, DSCAML1, CALCRL, GRK5, PROCR, CELF2, FMNL2, MCC, MECOM, C1GALT1, CCDC80, PTGIS, FSTL1, ECE1, CD34, KIF13B, ITGB5, RETREG1, KREMEN1, EXT1, H3-3B, ZFPM2, KLF2, HEG1, SLC16A7, NEDD9, HTRA3, PRKCE, RADIL, ITGA11, CFD, LPAR1, ENOX2, TRERF1, SCARA5, SPTBN1, DISC1, SESTD1, NFKBIZ, SOX5, FLRT2, FGD5, VASH1, ABLIM3, AUTS2, SULF1, ELF2, PCOLCE2, DLGAP4, GULP1, USP54, OGDH, UGP2, KAZN, SPSB1, PLCB1, FOXP2, GPSM2, CREB5, TMTC2, PLAC9, FRY, PHLPP1, DENND1A, TBC1D12, SMURF2, PLXNA2, ITGA5, PSD3, ZMIZ1, DOCK8, TTC7A, ITPR3, ANXA4, FBN1, PLEKHG1, JAG1, SDK1, ST3GAL1, ADD3, ACKR3, KIRREL3, AFDN, EPHA6, GUCY1A2, PDE3B, S100A10, DIAPH1, STK32B, EBF1, ANKUB1, GSN, S100A4, ADGRD1, SNED1, DCN, COL24A1, HEATR5A, ARHGAP12, DOCK4, IL16, AOPEP, TNFAIP6, FBLN2, ADAMTS5, SEMA3C, CACNA2D1, MFAP5, UAP1, FER, AXL, STXBP6, RAPGEF1, SLC4A4, KLF3, STARD9, ADGRG2, EHBP1, HAS2, ZBTB7C, TIMP3, ADGRL3, TENM1, LRRC8D, ROBO1, MCUB, SNTB1, TSHZ2, UTRN, ATP8A1, MEDAG, ANK2, KIAA1671, NGF, DDR2, XYLT1, FOXO1, GFPT2, CARMIL1, MGST1, STK3, ABI3BP, CPQ, DIAPH2, CD58, KLF12, HMCN1, NINJ2, CEP126, NOVA1, APBB1IP, SDC2, DST, VCAN, PDGFC, ATP2B4, BCR, PAMR1, SYNE1, GALNT10, PCSK6, DOCK9, EPB41L3, CORO2B, ASAP2, S100A6, ANTXR1, STON2, FBXL2, NEGR1, TWIST2, ABLIM1, PCNX2

Column: 41586_2022_5060_MOESM18_ESM.xlsx-Fib2-gene
Genes (225): SRPX2, FKBP10, TNC, SHROOM4, COL18A1, TNS1, NRK, GOLGA2, FLNB, TET3, LTBP3, ITGBL1, TNRC18, TPM1, LHFPL2, MYH10, COL3A1, ADAMTSL1, TENM4, ADAMTS2, LOXL2, MYH9, HIF1A, PDGFRA, STAT2, LIMS1, KALRN, ARHGAP22, GOLGA8A, WWTR1, SUGCT, MACF1, FLNA, ADAM12, PLCB4, LUC7L3, CCNL2, HGF, VCAN, PTPDC1, FMNL3, AZIN2, COL5A1, DOCK10, CLMP, LDLRAD4, THBS2, XAF1, BHLHE40, PKD1, GOLGA3, HDLBP, SVIL, KIF26B, COL5A2, ALDH1L2, NRP1, GNB1, MYOF, COL6A2, TRIO, DGKH, MICAL2, CYTH3, NREP, DAB2IP, SEPTIN11, TANC2, AFF3, SSH1, PALLD, PLCG2, VMP1, MAP4K4, AKAP9, RRBP1, OSBPL10, AEBP1, UNC5B, ACTN1, YEATS2, CCDC102B, PLXDC2, BGN, THBS4, NPAS2, ITSN1, BNC2, MRC2, ARHGEF40, RASA3, CTSB, PDLIM7, HIP1, CERCAM, GXYLT2, MAP1B, SND1, PALM2AKAP2, NRXN3, ILF3, PTPRE, AP3D1, DDAH1, CCN2, SRRM2, SPARC, COL6A1, RNF145, PKNOX2, GSE1, SERPINE1, MICALL2, CCND3, KIAA1755, GEM, PLOD2, ROR2, FGF14, COL8A1, GMDS, PRRX1, LMCD1, SLC20A1, SIPA1L1, IL1R1, TGFB1, LRRFIP1, PCNT, PEAK1, TSPAN5, FAP, PDIA5, SORCS2, ACIN1, CAPZB, MYO9B, PRICKLE1, RBM25, STK10, DENND2B, CHD3, EDIL3, MYO1E, CALD1, ADAMTS6, SULF2, CLIP2, RBM47, PXDN, MYO1D, ROR1, UACA, PPFIBP1, SIPA1L3, RAB31, DNAJC5, COL27A1, TCF25, FN1, HIPK2, RAI14, LTBP2, FRMD4A, CCAR1, DPYSL3, TPM4, SPATS2, RUNX1, BICD1, COL16A1, COL12A1, RNF213, ARMC9, ATP10A, ASPN, TPM2, ENAH, COL6A3, SREK1, CD44, MXRA5, EMILIN1, MAP4, COLGALT2, STK38L, VCL, CDH11, LOXL1, EVL, KLHL29, DGKI, APBB2, KIAA1217, ANXA2, ITGAV, CCDC88A, THBS1, MAML3, SRGAP1, COL14A1, CCDC80, PRRC2C, LENG8, TNS3, MEOX1, VEGFA, LMO7, NOX4, CCL2, SERPINE2, TOP6BL, ANGPTL4, COL1A2, NTM, POSTN, PLPP1, COL1A1, SEC31A, GPC6, TTC3, NXN, RUNX2, SYNJ2, GLI2

Column: 41586_2022_5060_MOESM18_ESM.xlsx-Fib3-gene
Genes (186): SAMHD1, MAN1A1, PREX2, PODN, CEBPD, ADH1B, ZNF331, ARHGAP26, NNMT, SPON1, ADGRL3, C1QTNF1, CAMK2D, TBX20, PIK3R1, KAZN, SYNPO2, ABCA8, SPARCL1, SLC2A13, NAMPT, MAGI2, ELL2, FGF7, CCBE1, ANTXR2, SPATA6, FAM13C, PID1, FMO2, RBMS3, NFATC2, TGFBR2, MARCHF3, RBPMS, GPX3, LSAMP, ADGRB3, TMEM144, CFH, JADE1, ABCA6, IGFBP4, TC2N, PDGFD, LIFR, FOXP2, FOS, RNF217, ARL15, NCAM2, RHOBTB3, PTPRS, RIPOR3, EPAS1, LMO3, MAMDC2, OSMR, PLSCR1, PDE1A, CYP7B1, NAV3, LMNA, BCL6, ALDH1A2, ADAMTSL3, LHFPL6, COL4A2, ARID5B, GLIS3, AOX1, HIPK3, MYCBP2, BCL2, PAMR1, NCALD, DAAM1, DLG2, SH3RF1, PDZRN3, RARRES1, COL4A1, SVEP1, C1orf21, MID1, CLSTN2, ZBTB16, KCNMB2, NR4A1, FAM227B, IMMP2L, CRISPLD2, PCSK5, AASS, SPOCK1, EGFR, STK17B, PLXNA4, PARD3B, TXNRD1, SRPX, ADCY3, VIT, NAV2, ADAMTS1, FOXO3, MAML2, PTPRG, RAB8B, MGST1, TACC1, ZFAND5, CATSPERB, NOVA1, FKBP5, SLC19A2, PRICKLE2, SETBP1, ACACB, FRMD3, C1RL, PTPRD, ARHGAP6, ABCA9, PITPNC1, HIF3A, PRKG1, STEAP4, NEGR1, LPCAT2, EDNRB, HES1, ZFP36, BICC1, ATP1B3, GNA14, ABCA10, PRR16, KCNT2, BMPER, PLCXD3, SH3BP5, DCLK1, USP53, NLGN4X, FBLN5, TMEM108, C3, COL4A3, KCND3, KANK1, ANGPT1, HMGCLL1, TMEM132C, PTEN, SLIT3, C8orf34, CELF2, C7, AMPH, C6, TGFBR3, PLA2G2A, PLSCR4, SCN7A, PLD1, ABCC9, MUSK, CNTNAP2, GHR, PLA2G5, FBXL7, UST, COLEC12, NID1, EGR1, REV3L, ITPR1, CAB39L, ACER2, COL6A6, SLC9A9, COL4A4, CSGALNACT1, PBX1, RORA

Column: 41586_2022_5060_MOESM18_ESM.xlsx-Fib4-gene
Genes (72): APCDD1, ADGRL3, ABCA8, CTNNA3, MB, ACSM3, AKAP6, ACTC1, APOD, SORCS1, LAMC1, ACSM1, DYNC1I1, ADAMTSL3, IL1RAPL1, PLD1, CHRDL2, CYSLTR2, TNNI3, SLC8A1, RYR2, DOCK5, DES, TBX20, EDNRB, PLXDC1, ABTB2, PTGDS, RBFOX1, EGFR, COL5A3, MYL2, TNFRSF19, NID1, COL15A1, SLC16A12, TCAP, TNNT2, MYH7, DGKB, ITIH5, HTR4, PLA2G5, PDZD2, GRK5, FHL2, TLL2, CRYAB, MTUS1, CFD, SMOC2, KCNN3, FRMD3, VIPR2, MLIP, CDK8, TNNC1, THUMPD1, MYBPC3, EYS, TPCN1, SPARCL1, SCN7A, DOCK6, TXNIP, MAMDC2, FGF12, TTN, SORBS2, KCNMB2, COLEC12, HEYL

Column: 41586_2022_5060_MOESM20_ESM.xlsx-LYVE_FOLR_Macrophages-gene
Genes (254): CHID1, TBC1D5, GAS6, MRC1, MS4A4A, BLNK, MAMDC2, COMMD10, SIGLEC1, CARMIL1, EPS15, DAAM1, RBMS1, SELENOP, LYPLAL1, RCAN1, WWP1, ITPR2, LGMN, MTSS1, HRH1, DIP2B, PEPD, ARHGAP6, ADGRG6, CTSC, EYA2, ARHGAP18, ATG7, CCDC141, ST6GAL1, EXOC6B, LPAR6, ARHGAP22, XKR6, ABCA6, SPATA6, ZBTB20, TBC1D12, PLTP, MS4A7, MS4A4E, SKAP2, LIMCH1, C2CD5, NR3C2, ZNF117, ITGA9, CMKLR1, FOLR2, FOXO3, SNCA, KHDRBS2, FHIT, TGFBI, CTTNBP2, SLC38A6, AUTS2, TPCN1, MVB12B, LY96, SH3PXD2A, MAN1A1, SLC2A13, AGFG1, DAB2, SRGAP3, NLK, RALGAPA2, TNFRSF21, PHKB, SYT1, IL10RA, MED12L, TDRD10, C9, CPNE8, PER3, FGD2, SH3BGRL, PDE7B, STARD13, F13A1, CD302, PIAS2, ADAP2, STON2, GCNT1, RPH3AL, SNX24, IGSF21, SLC2A9, NFIA, ABHD3, SCN9A, TLR4, NBEA, PMP22, SESN1, EDA, ITM2B, CCDC170, AGAP1, FER, MARCHF1, MCC, IKZF2, GPR34, MAN1C1, SLCO2B1, GFRA2, MAFB, PEAK1, NEURL2, CD163L1, COLEC12, TMEM176B, BCAT1, CSF1R, ZDHHC14, PLCL2, NAV2, LARGE1, PPP3R1, TBC1D14, PLEKHG5, RELL1, ARSB, ARHGAP24, SIRPB2, CD14, WDFY2, RYR1, MEF2C, DNAAF9, TTN, ALDH1A1, HPGDS, ANXA4, PLXNA2, EEF2K, CTDSPL, FXYD6, P2RY14, IL7, NT5DC1, FAM20A, SNX2, ZFP36L1, SLC22A23, WDR49, WIPF1, DERA, ZCCHC2, RCSD1, PSD3, NCKAP5, LSAMP, ASTN2, RNASE1, DISP1, ME1, TRPS1, RBPJ, FRMD4B, FAM13A, MYO5A, PRKN, VSIG4, ANKUB1, ARMC2, GPR155, CD200R1, SPRED1, TLE4, ST8SIA4, GNG2, APBA1, NCOA1, DNM1, MUC6, MCTP1, WLS, PDE4D, WDFY3, CPED1, VOPP1, SLC40A1, EXOC4, LILRB5, ESR1, FGF13, STX7, MYL2, FCHSD2, SLC45A4, FARP1, CREG1, SYK, DAAM2, MAF, DTNA, THRB, PARP8, RHOBTB1, MFHAS1, PDGFC, TBC1D4, FMN1, SHMT1, EMB, MPPED2, CCDC91, IQGAP2, TXK, NRP1, NPAS3, SPATS2L, P2RY6, OTULINL, CYBB, ZNRF2, HECTD2, RNF150, PDE4B, DEPTOR, WDR26, PPP3CA, TSHZ3, DIP2C, EPB41L1, WDR36, SLC9A9, RGL1, MYH7, SGMS1, AP2A2, ELMO1, TNFRSF1A, MS4A6A, TNNI3, CD28, CCDC186, FLI1, CSGALNACT1, IL12RB2, LDLRAD4, ABCA9, MGAT5, IL2RA, KANSL1L, NAALADL2, ITSN1, LYVE1

Column: 41586_2022_5060_MOESM20_ESM.xlsx-LYVE_PLTP_Macrophages-gene
Genes (111): PPARD, NRP2, WDFY3, MAP3K8, GALNT14, NAMPT, SLC9A9, ARHGAP18, CTSL, TGFBI, THBS1, CD163, TTYH3, TBC1D14, RHBDF2, LMTK1, FCHSD2, MTSS1, IVNS1ABP, LIMK2, TSHZ3, FAM20A, ZFP36L1, EPAS1, SHB, PMP22, PLEK, SLCO2B1, RGS2, SIGLEC1, SH3RF3, SRGN, PLEKHO2, FTH1, RBMS1, ELL, MAN1C1, ICAM1, CEMIP2, LILRB5, MAT2A, STAB1, CTSA, FOSL2, ACSL1, NFIC, NAIP, LYVE1, ABCC1, STARD8, DNAJC5, SNX6, SLC2A3, ZNF331, PRR5, MRC1, USP36, HBEGF, LCP2, NRP1, SAMSN1, NEURL2, ABCA1, MPP1, DTNB, EPB41L3, SEC14L1, ST3GAL1, IL2RA, LGMN, PFKFB3, PYGL, TFRC, CREM, GLUL, F13A1, IQSEC1, AGFG1, DAB2, TNFRSF1B, RHOU, MARCO, DENND3, JDP2, CD163L1, SNX8, RBPJ, RYR1, FAM107B, ITSN1, ZFP36, ATP1B3, ARHGEF10L, CHST15, HEATR3, TNS3, GPC6, FGF13, VAV2, APP, AP2A2, DNM1, ADAMTS2, PLTP, DNM2, CR1, FCGRT, C5AR1, RGL1, CTSB, CHSY1

Column: 41586_2022_5060_MOESM20_ESM.xlsx-DCs_FLT3_ITGAX-gene
Genes (264): PDE3A, IPCEF1, ZBTB46, CTNNA3, ABHD2, RCBTB2, IL17RA, MYH7, SULF2, CDCP1, CDK14, MAP2K1, SSH2, LYN, MICAL2, TBC1D1, ATF7IP2, CSF1R, ZNF652, CPVL, HLA-DPB1, CAMK2D, PAK1, MEF2C, HLA-DPA1, HERPUD1, CIITA, HLA-DRA, TMPO, PALM2AKAP2, PCNX1, TUBA1A, CREB5, ATP2B1, RTN1, MOB3B, HLA-DQB1, EEIG2, ATP8B1, VCAN, PTPRC, MAML3, CSF2RA, RESF1, FMNL1, GSN, PSTPIP2, PIP4K2A, HDAC9, BCL2, SYNE3, MARCHF1, TECRL, MB, MEF2A, AFF3, MYL2, S100Z, TRERF1, DOCK10, PHACTR2, PACS1, RUNX2, CD58, CKLF, CD93, BID, PALD1, IFNGR1, XYLT1, CHST11, TNFRSF11A, CUX1, DOCK8, TMSB4X, CLEC7A, PID1, IFNAR2, KCNQ1, JAK3, STK38L, ARHGAP31, S100A6, TMEM131L, DENND1B, PLEKHO1, ANKRD44, NIBAN1, CLEC10A, TTC39C, CSF3R, PLCB1, PRKCA, VENTX, MGP, MS4A4E, AKNA, DTNA, GPRIN3, JAZF1, MAP3K5, SEMA4D, FAM135A, UVRAG, CD86, NEDD9, PDE4A, AOAH, IL1R2, SLC38A1, WDFY4, RASA2, HIVEP3, ITGA4, SLC41A2, TIMP1, IKZF1, MYO1F, ACVR2A, ACTB, LYST, PILRA, COTL1, MSR1, CDK6, STK17B, STIM2, TIAM1, HLA-DRB1, CMIP, ST18, TMCC3, TMSB10, DCN, PLSCR1, SLC4A7, STK39, ADGRE2, LILRB2, ANKUB1, RAP1GAP2, TMEM170B, TMEM71, SIPA1L1, REV3L, LAT2, FLT3, PHLPP1, INPP5D, MLIP, CRYBG1, B2M, CAMK1D, CPED1, HIPK2, PTPN22, TENM4, ZNF804A, MEIKIN, IL13RA1, DOCK5, HLA-DRB5, ADAM19, MYO1D, LST1, CASS4, RFTN1, FAM117B, OGFRL1, ATP8B4, ACTC1, KCNK13, USP53, FYN, PRKCB, HIP1, CRLF3, PHC2, RUNX1, POU2F2, SPECC1, VASH1, ADAM28, VSIR, TBL1X, JAML, RAB11A, STK4, KLHL5, DGKD, PTPRE, SH2B3, HLA-DMB, APAF1, SLC8A1, FHL2, DIAPH1, HTR7, CD74, SMAD3, SERPINB9, ETV6, LPAR6, FPR3, ATP10A, PTPN2, MALT1, NFAT5, CCSER1, SORL1, LCP1, TMTC2, LPCAT2, CYRIB, KYNU, FGD4, SORBS2, SLC12A6, SEL1L3, SIPA1L3, ITPR1, SYTL3, DSE, RAPGEF1, MYH9, RYR2, RNF125, DAGLB, UTRN, UST, FGF12, PCNX2, PLXDC2, ATAD2B, IGSF21, IFNGR2, HGSNAT, NLRP1, AHR, ALOX5, ALCAM, MAP3K20, LRRK2, TET2, ANK3, GPAT3, PICALM, ARHGAP15, CST3, NCKAP5, CYTIP, IL15, MBNL1, MB21D2, PPARD, ENTPD1, HLA-DMA, PLEKHG1, HLA-DQA1, FPR1, NFKBIZ, SH3KBP1, CDC42SE2, CEP85L

Column: 41586_2022_5060_MOESM20_ESM.xlsx-Monocyte_SPP1-gene
Genes (365): SPSB1, AGAP3, PER1, AKAP12, MAT2A, HMOX1, CUX1, GRB10, TDP2, SYNE1, WDR45B, LPCAT1, CLPTM1L, NR1H3, LAPTM5, ME2, RILPL2, SLC4A8, PLXNC1, ACTN1, AFMID, HK2, KCTD20, FMNL2, ZEB1, DUSP1, ERO1A, GNA13, IFITM10, LONRF3, CD44, CXCL2, KCP, RAB7B, AREG, ID2, SORT1, LENG8, RAPGEF1, IGF2BP2, ROR2, DYNLT2B, KCNAB2, EML4, MYO1E, NR4A3, SLC38A2, GLUL, CDH11, SYTL3, IFI30, SPTAN1, LMTK1, ESYT2, SREK1, FYN, ELL2, PHC2, FLNA, JAKMIP2, DMXL2, ITGB3, KALRN, ANKRD36C, PLCB1, ASPH, ACSL4, FTH1, RASGEF1B, APBB2, PLAUR, C5AR2, COL1A1, MYOF, ARHGAP10, ITPKB, SERPINE1, MACF1, MDM2, ZNF331, LPL, COL4A1, IL1R1, PLPP1, GLIPR2, FAM20C, PTK2B, ADAM12, NR4A2, UBA6, GNA12, ACSL1, CRISPLD2, CALD1, ACTN4, TPRG1, PSAP, DNMT1, LMNA, ANKRD28, NAMPT, MFSD12, SEMA4A, ARID5B, SLC6A6, SHB, DOCK3, SLC22A15, RASGRP3, ANXA2, PFKFB3, SGK1, SH3BP5, IRAK2, ITGB8, VAC14, CTSD, SRRM2, FNDC3B, EIF2AK3, DOP1B, HS3ST2, CTSL, PALM2AKAP2, TFRC, DPP7, STK10, TFPI, STX4, TM4SF19, C5AR1, AGPAT4, SLC2A3, ADAM9, PRRC2C, RAB11FIP1, COL1A2, STOX2, CCDC88A, AGO2, LIMS1, UPP1, COL6A3, ARAP1, SLC43A2, RORA, NABP1, NFKBID, ITGAV, LITAF, SLC19A2, KDM4B, IGF2R, RASA3, RBM25, ATP1B3, FOS, ADGRE2, ITPR1, LRRFIP1, IL6R, PAPPA, SLC8B1, KMO, TBC1D8, SPP1, LSP1, SLC16A6, CXCL3, MYO1B, CSTB, ACADVL, THBS2, RIPK2, RFX2, COL5A2, SLC39A11, MAP4K3, TBC1D2, SF3B2, ST14, SLC16A10, TCIRG1, POR, CD36, TPM4, EIF4E, ITGAX, AHNAK, DOT1L, OLR1, PITPNC1, RGS1, CLIP4, FN1, MYH9, ZFP36L2, PC, NR4A1, COL4A2, RABGEF1, TUBGCP2, TRERF1, CHD2, CLMP, MMP19, PDE8A, FLT1, FOSL2, WIPI1, PLA2G7, FABP5, GTPBP2, DYSF, RGCC, TMEM51, AKNA, TP53BP2, SSH1, VCL, GABARAPL1, NAV1, SYAP1, GK, SLC26A11, TOM1, PPARG, PDGFRA, TTC39B, NPC1, GGA1, HIPK2, ZC3H13, BASP1, SAMSN1, PIK3CB, ZNF804A, TMEM44, ABL2, GTF2IRD1, LAMP1, ABCC3, PDE4A, KCNMA1, PTPN1, P2RX4, SLC39A8, FBN1, BICC1, DENND4C, FOSB, ST18, TYMP, ATP13A3, MYO9B, PLCG2, TRIO, COL5A1, LAMB1, EBF2, AQP9, KLHL6, TPST1, LDLRAD3, RGS2, KIF26B, ANKLE2, ANPEP, POSTN, DDX21, MAMLD1, IRAK1, ADCY3, CD109, MICAL1, P2RX7, ANKRD11, ANGPTL4, DDX60L, CDK14, PCOLCE2, KDM6B, HPCAL1, PLA2G5, PHLDA1, MYO10, SEMA3C, NEDD9, MITF, SPAG9, SLC11A1, CD83, ALCAM, SDC2, VIM, CYP27A1, GPNMB, GPC6, ABCA1, NDST1, ERRFI1, KIF1B, NDRG1, PLBD2, COL12A1, ABR, DOCK10, JARID2, FLNB, ITGB1, EIF4G2, USP36, UBASH3B, ADAM17, NCAM2, PLIN2, SNTB1, EBF1, SAT1, FLRT2, COL3A1, BHLHE40, RAI14, ADAM8, ZFYVE28, MROH1, FGR, CELSR1, MAN2C1, CYFIP1, ARMC9, PCSK6, FNIP2, SLC20A1, RANBP2, HIF1A, PABPC4, TCF25, CCNL2, WWTR1, ATF3, HNRNPU, NPIPB5, BDP1, CEP170, NFKBIA, CORO1C, RNF145, RALA, DHX34, ZFAND5, SEPTIN9, PARVG, GPCPD1, SDS, DYNC1H1, FAM107B, ERGIC1, VEGFA, PFKP, SOAT1, ARRDC3, CTSB, EIF3A, LDB2

Column: 41586_2022_5060_MOESM20_ESM.xlsx-Monocyte_CCL18-gene
Genes (250): SLC22A23, WASHC2A, INSR, KIAA0513, NHSL1, LRRK2, VIM, TPRG1, CHKA, PARP4, ABHD6, CTNNB1, PPM1L, ZNF438, PRPF38B, TNFAIP2, NPIPB5, ZFYVE26, NFKBIA, KCNE1, SERPINE1, PDE7A, AGPAT4, ANKRD36C, HS2ST1, TEX2, GFOD1, CCND3, MYO1E, TFPI, ALDH1A1, LDLRAD3, SPATS2, ALOX15B, CTTNBP2NL, NPC1, SGK3, SLC11A2, DENND2B, PPARG, JAK1, HPS5, FMN1, HPGD, NPIPB4, GTF2IRD1, C5AR2, SAT1, AKR1B1, PTK2B, FLVCR2, L3MBTL4, ZMYND8, TSC22D3, TBXAS1, PLA2G7, ARRDC2, IGF2R, IL18, GOLGB1, MDM2, PLPP3, DOCK5, PTBP2, MYO10, GPCPD1, SDCBP, SUMF1, PDE3B, KIF13B, DCAF6, NOTCH2, TFEC, APH1B, ALCAM, FRRS1, PABPC4, CEP170, SLC18B1, SRGAP1, LIN7A, GLUL, NLRP3, ERN1, SETDB2, GRAMD1B, APBB1IP, ABHD5, SORT1, ORMDL1, CYP27A1, ZBTB16, HS3ST2, ZNF589, ACACB, NCOA4, MFSD1, ABR, USP15, GALNTL6, ZNF804A, PDK4, ACSL1, NPL, PLXNC1, SNX10, SH3PXD2B, NEDD9, MPHOSPH6, FMNL2, MEGF9, RAB20, MERTK, KIF16B, RDX, CSGALNACT2, MDFIC, ANXA1, NBPF14, ACER3, RGS1, CD83, PDE8A, SLC19A2, RAD51B, MYO1D, CSGALNACT1, CCDC144A, SAMHD1, GLDN, MYCBP2, RIMKLB, MICAL1, ZFAND4, SGK1, CORO1C, RFX2, CCDC40, KMO, SNRNP70, ZC3H12C, SPIDR, OGFRL1, ELL2, GCLC, PRKCH, CELF2, HSD17B4, PAPOLG, WNT2B, LMNA, CRYL1, SRGAP2B, CNTRL, SULT1C2, GADD45B, SLC1A3, TPST1, RNF115, DAPK1, FGR, ZNF189, PARVG, GSDME, KCNMA1, PECAM1, ATP6V1C1, ALDH2, TFCP2L1, GCC2, SOAT1, FOXO1, TNFRSF14, IL13RA1, TXNIP, XAF1, TBC1D16, PLIN2, STK24, PRKAG2, KIF1B, ATP9A, DPEP2, LONRF1, CD163, ZFP36L2, GRB10, NCEH1, DUSP16, GPNMB, TANC2, WASHC2C, SNX1, ASAH1, ARHGAP10, PIK3IP1, MIS18BP1, SH3BP5, PCED1B, SRGAP2, SPIRE1, SLC22A15, HIPK2, MLH3, FAR2, ITGAX, CLMN, CPM, MITF, IRAK3, PELI1, CBLB, SLC16A6, FNIP2, SLC31A2, NBPF10, SMAP2, SLC44A2, PRKCE, ITPR1, SDCCAG8, PSME4, FKBP5, FOSB, KCNAB2, ST6GALNAC3, MACROH2A1, CLEC4E, PIK3R5, SNTB1, PPFIBP2, ANKRD28, PRKACB, ZFAND5, MAML2, MMP19, DENND4C, ADAMTS2, CCDC88A, NCOA3, RASGEF1B, AZIN1, FCHO2, AHNAK, CCL18, CLIP4, CREBRF, KLHL6, AZI2, ADAM17
